Gene lists read by software from the paper's tables and supplementary files (Rummagene). Names were converted to human gene symbols, whatever the organism studied; row order is not kept.

Genes (11): AGO2 ANKS3 CA12 CSNK1D DHX16 DNAH1 HK1 LINGO3 PRPF8 SLC7A11 SLC7A5
Column: ehp6263.nxml--Gene
Caption: and five (pBonferroni<0.05) loci remained significantly associated with ln(total urinary As), respectively (Figure 1). **Table 2**  Differentially methylated CpG sites associated with ln(total urinary arsenic levels) at pFDR< 0.05, sorted by chromosome and positionNCDN; KIAA0319LIntergenicADAMTSL4; MIR4257DNAH1SLC7A11DHX16EIF2C2HK1CA12HCFC1R1; THOC6ANKS3SLC7A5PRPF8CSNK1DLINGO3A1BG-AS1; A1BG; ZNF497

Paper: PMC7534587
